Gene lists read by software from the paper's tables and supplementary files (Rummagene). Names were converted to human gene symbols, whatever the organism studied; row order is not kept.

Genes (1807): AACS AARS1 ABCB1 ABCB6 ABCC1 ABCC4 ABCE1 ABHD14B ABI1 ABI2 ACACA ACAP2 ACAT1 ACAT2 ACBD3 ACLY ACO1 ACO2 ACOT13 ACOT7 ACP1 ACP2 ACSL3 ACSL4 ACTB ACTC1 ACTG1 ACTN1 ACTN4 ACTR1A ACTR2 ACTR3 ACYP1 ADAM10 ADAM17 ADAM9 ADCY3 ADCY6 ADCY9 ADD3 ADGRE5 ADGRL2 ADH5 ADI1 ADIPOR1 ADK ADPRS ADSL ADSS2 AFDN AGAP1 AGL AHCY AHCYL1 AHCYL2 AHNAK AHNAK2 AHSA1 AIDA AIFM1 AIMP1 AIMP2 AK1 AK2 AKAP12 AKR1A1 AKR1B1 AKR1C2 AKR1C3 AKR7A2 AKT1 AKT2 ALCAM ALDH16A1 ALDH1L1 ALDH3A1 ALDH3A2 ALDH7A1 ALDH9A1 ALDOA ALDOC ALPG ALPP ALYREF ANKFY1 ANLN ANO1 ANO6 ANP32A ANP32B ANPEP ANXA1 ANXA11 ANXA2 ANXA3 ANXA4 ANXA5 ANXA6 ANXA7 AP1B1 AP1G1 AP1M1 AP1M2 AP1S1 AP2A1 AP2A2 AP2B1 AP2M1 AP2S1 AP3B1 AP3D1 APEH APEX1 APH1A API5 APIP APMAP APOE APPL1 APPL2 APRT ARCN1 ARF1 ARF4 ARF5 ARF6 ARFIP1 ARHGAP1 ARHGDIA ARHGEF16 ARHGEF7 ARL1 ARL3 ARL6IP1 ARL6IP5 ARL8A ARPC1B ARPC2 ARPC3 ARPC4 ARPC5 ARRDC1 ARVCF ASAH1 ASL ASNS ASRGL1 ASS1 ATG5 ATIC ATL3 ATP11B ATP11C ATP1A1 ATP1B1 ATP1B2 ATP1B3 ATP2A2 ATP2B1 ATP2B4 ATP6AP1 ATP6V0A1 ATP6V0D1 ATP6V1A ATP6V1B2 ATP6V1C1 ATP6V1D ATP6V1E1 ATP6V1G1 ATP6V1H ATP7A ATP8B1 ATP9A ATRN ATXN10 BAG2 BAG5 BAIAP2 BAIAP2L1 BASP1 BCAM BCAP31 BCHE BDH2 BIN1 BLMH BLVRA BLVRB BMPR2 BPNT1 BROX BSG BTF3 BTN2A1 BUB3 BZW1 C2CD5 CA12 CA2 CAB39 CACNA2D1 CACNA2D2 CACYBP CAD CADM4 CALCOCO2 CALM3 CALR CALU CAMK2D CAMK2G CAND1 CANX CAP1 CAPG CAPN1 CAPN2 CAPN5 CAPN6 CAPNS1 CAPRIN1 CAPS CAPZA1 CAPZA2 CARHSP1 CARM1 CARMIL1 CARS1 CAT CAV1 CAVIN1 CBFB CBR1 CBX3 CBX5 CC2D1A CC2D1B CCDC25 CCNY CCT2 CCT3 CCT4 CCT5 CCT6A CCT7 CCT8 CD109 CD151 CD276 CD2AP CD44 CD46 CD47 CD55 CD58 CD59 CD63 CD81 CD82 CD9 CDC37 CDC42 CDC42BPA CDC42BPB CDC42SE2 CDC50A CDCP1 CDH1 CDH3 CDK1 CDK16 CDK2 CDK5 CDV3 CELSR1 CELSR2 CEMIP2 CEP55 CERT1 CFL1 CFL2 CHMP1A CHMP2A CHMP2B CHMP3 CHMP4B CHMP4C CHMP5 CHMP6 CHORDC1 CHP1 CISD2 CIT CKAP4 CKAP5 CKB CKMT1A CLCN7 CLDN3 CLDN7 CLDND1 CLIC1 CLIC4 CLINT1 CLIP1 CLTA CLTC CMBL CMPK1 CNDP2 CNN2 CNNM2 CNNM3 CNNM4 CNOT1 CNOT12 CNP CNPY2 COL12A1 COMMD1 COMT COPA COPB1 COPB2 COPG1 COPS2 COPS3 COPS4 COPS5 COPS6 COPS7A CORO1B CORO1C COTL1 CP CPD CPM CPNE1 CPNE2 CPNE3 CPOX CPSF7 CRABP1 CRABP2 CRIP2 CRK CRKL CRYL1 CRYZ CS CSDE1 CSE1L CSK CSNK1A1 CSNK1G3 CSNK2A1 CSNK2B CSPG5 CSRP1 CSRP2 CSTB CTBP1 CTDSP1 CTNNA1 CTNNAL1 CTNNB1 CTNND1 CTPS1 CTSD CTTN CUL1 CUL2 CUL3 CUL4A CUL5 CXADR CYB5R2 CYB5R3 CYBRD1 CYCS CYFIP1 CYRIB DAAM1 DAG1 DARS1 DAZAP1 DBN1 DBNL DCK DCPH1 DCTD DCTN1 DCTN2 DCTN4 DCUN1D1 DCXR DDAH1 DDAH2 DDB1 DDOST DDR1 DDT DDX1 DDX17 DDX19A DDX39B DDX3X DDX5 DDX6 DENND2D DENR DEPTOR DERA DHCR7 DHRS7 DHX15 DHX9 DIAPH1 DIP2A DIP2B DIP2C DLG1 DLG3 DNAJA1 DNAJA2 DNAJB1 DNAJB11 DNAJB2 DNAJC5 DNAJC7 DNAJC8 DNAJC9 DNASE1L1 DNM1L DNM2 DNPEP DNPH1 DOCK1 DOCK7 DOP1B DPP3 DPP7 DPP9 DPYSL2 DRG1 DSG2 DSP DSTN DTNB DTYMK DUSP3 DUT DYNC1H1 DYNC1I2 DYNC1LI2 DYNLL1 DYNLL2 ECE1 ECI1 ECPAS EDF1 EEA1 EEF1A1 EEF1B2 EEF1D EEF1E1 EEF1G EEF2 EFHD2 EFR3A EGFR EGLN1 EHBP1L1 EHD1 EHD4 EIF1AX EIF1B EIF2A EIF2B1 EIF2S1 EIF2S2 EIF2S3 EIF3A EIF3B EIF3C EIF3D EIF3E EIF3F EIF3H EIF3I EIF3J EIF3L EIF3M EIF4A1 EIF4A2 EIF4A3 EIF4B EIF4E EIF4G1 EIF4G2 EIF4H EIF5 EIF5A EIF5B EIF6 ELAVL1 EML2 ENDOD1 ENO1 ENO2 ENOPH1 ENPP1 ENPP3 ENTPD2 EPB41L1 EPB41L2 EPB41L4A EPB41L4B EPB41L5 EPCAM EPHA2 EPHB2 EPHB3 EPHB4 EPHX1 EPN1 EPN2 EPPK1 EPRS1 EPS8 EPS8L2 ERBB2 ERBB3 ERBIN ERC1 ERLIN2 ERMP1 ERO1A ERP29 ERP44 ESD ESPN ESYT1 ESYT2 ETF1 EVA1A EWSR1 EXOC1 EXOC2 EXOC3 EXOC4 EXOC5 EXOC7 EZR F11R F3 FABP5 FAF1 FAM114A1 FAM120A FAM171A2 FAM177A1 FAM234A FARP1 FARSA FARSB FAS FASN FAT2 FAU FBP1 FDPS FEN1 FERMT2 FGD4 FH FIBP FKBP15 FKBP1A FKBP3 FKBP4 FKBP5 FLII FLNB FLOT1 FLOT2 FLVCR1 FMNL2 FN3KRP FNBP1L FOLR1 FRMD8 FRS2 FSCN1 FTH1 FUBP1 FUS FXYD3 FZD6 FZD7 G3BP1 G3BP2 G6PD GAA GAB1 GAB2 GABARAPL2 GALK1 GALM GAMT GANAB GAPDH GARS1 GART GBE1 GBF1 GCA GCHFR GCLC GCN1 GDA GDI2 GDPD5 GET3 GFPT1 GGCT GGH GIPC1 GIT1 GJA1 GJB2 GLIPR2 GLMN GLO1 GLOD4 GLRX3 GLUL GMDS GMFB GMPPB GMPR2 GMPS GNA11 GNA12 GNA13 GNAI1 GNAI2 GNAI3 GNAO1 GNAQ GNAS GNAZ GNB1 GNB2 GNB4 GNG12 GNPDA1 GNPDA2 GNPNAT1 GNS GOLGA3 GOLGA7 GORASP2 GOSR1 GOT1 GOT2 GPC1 GPC4 GPC6 GPHN GPI GPR37 GPRC5A GPRC5B GPRC5C GPRIN1 GPS1 GRB2 GRHPR GRK2 GRK6 GSDME GSK3B GSN GSPT1 GSR GSS GSTM3 GSTO1 GSTP1 GSTZ1 GUK1 GUSB GYG1 GYS1 H1-4 H2AC20 H2AZ2 H2BC21 H3C15 H4C1 HACD3 HADH HAGH HARS1 HDAC1 HDDC2 HDGF HDHD2 HDLBP HEBP1 HEBP2 HEXA HEXB HGD HGS HINT1 HINT3 HK2 HM13 HMGB1 HMGB2 HMGCS1 HMGN5 HNRNPA1 HNRNPA2B1 HNRNPA3 HNRNPAB HNRNPD HNRNPF HNRNPH1 HNRNPK HNRNPL HNRNPM HNRNPR HNRNPU HOMER2 HOOK1 HPRT1 HRAS HSD17B4 HSP90AA1 HSP90AB1 HSP90B1 HSPA1B HSPA2 HSPA4 HSPA4L HSPA5 HSPA8 HSPA9 HSPB1 HSPD1 HSPE1 HUWE1 HYOU1 IAH1 IARS1 ICAM1 IDE IDH1 IDH2 IDI1 IGF2R IGFBP3 IGSF3 IGSF8 IL10RB IL1RAP ILDR1 ILF2 ILF3 ILK ILKAP IMPA1 IMPDH2 INPP5A INSR IPO5 IPO7 IQGAP1 IQGAP2 ISOC1 IST1 ISYNA1 ITCH ITFG1 ITGA1 ITGA2 ITGA3 ITGA5 ITGA6 ITGA7 ITGAV ITGB1 ITGB3 ITGB4 ITGB5 ITGB6 ITGB8 ITM2B ITM2C ITPA JPT2 JUP KARS1 KATNAL2 KCTD12 KDF1 KHSRP KIAA0319L KIAA1217 KIDINS220 KIF11 KIF13B KIF23 KIF4A KIF5B KLC1 KPNA2 KPNA4 KPNB1 KRAS KRT1 KRT10 KRT14 KRT18 KRT2 KTN1 LACTB2 LAMP1 LAMP2 LAMTOR1 LAMTOR2 LAMTOR3 LANCL1 LAP3 LARS1 LCP1 LDHA LDHB LGALS1 LGALS3 LIMA1 LIMS1 LIN7C LLGL1 LLGL2 LMAN1 LMAN2 LMBRD2 LMNA LMNB1 LMNB2 LNPEP LOC102724197 LPP LRATD2 LRBA LRRC1 LRRC47 LRRC57 LRRC59 LRRC8A LRRC8E LRSAM1 LSM2 LSR LSS LTA4H LYN LYPLA1 LZTFL1 M6PR MACF1 MACROH2A1 MAGED2 MAL2 MANF MAP1LC3B MAP2K1 MAP2K2 MAP4 MAPK1 MARCKS MARCKSL1 MARK2 MARK3 MARS1 MAT2A MATR3 MBLAC2 MCAM MCM2 MCMBP MCTS1 MDH1 MDH2 MDK ME1 MEAK7 MED17 MELTF MFGE8 MGRN1 MIF MINK1 MIX23 MLEC MME MMP14 MMP15 MOB1A MON2 MOSPD2 MOXD1 MPDZ MPI MPP7 MPST MPZL1 MPZL2 MRI1 MSN MST1R MTA2 MTAP MTHFD1 MTMR1 MVB12A MVB12B MVD MVK MYADM MYDGF MYG1 MYH10 MYH14 MYH9 MYL12A MYL6 MYO10 MYO1B MYO1C MYO1D MYO1E MYO5B MYO6 MYO9B MYOF NAA10 NAA15 NAA25 NAA50 NACA NAE1 NAGA NAGK NAMPT NANS NAP1L1 NAP1L4 NAPA NAPG NARS1 NAXD NCALD NCAM1 NCKAP1 NCSTN NDRG1 NDRG3 NDRG4 NECTIN2 NEDD4L NEU3 NFKB1 NHERF1 NHERF2 NHLRC2 NHSL3 NIBAN1 NIBAN2 NIF3L1 NIT1 NIT2 NME2 NMT1 NONO NOTCH1 NOTCH2 NPC1 NPEPPS NPLOC4 NPM1 NPTN NQO1 NRAS NSF NSFL1C NT5C2 NT5E NUCLEOLIN NUDC NUDT21 NUDT5 NUMB NUMBL OCLN OCRL OGA OLA1 OPA1 OSBP OSBPL11 OSGEP OTUB1 P2RX4 P4HA1 P4HA2 P4HB PA2G4 PABPC1 PACSIN1 PACSIN2 PACSIN3 PAFAH1B1 PAFAH1B2 PAFAH1B3 PAICS PAIP1 PAK1 PAK2 PAK4 PALLD PALM PALS1 PAPSS1 PARK7 PARP1 PARVA PATJ PAXX PBDC1 PBK PCBD1 PCBP1 PCBP2 PCMT1 PCNA PCNP PCYOX1 PDAP1 PDCD10 PDCD5 PDCD6 PDCD6IP PDE12 PDIA3 PDIA4 PDIA6 PDLIM5 PDPK1 PDXDC1 PDXK PDXP PEBP1 PEPD PFAS PFKL PFKM PFKP PFN1 PFN2 PGAM1 PGAM5 PGAP6 PGD PGK1 PGLS PGM1 PGM2 PGM2L1 PGM3 PGP PGRMC2 PHGDH PHLDA2 PI4K2A PI4KA PICALM PIP4K2C PIP4P1 PIP5K1A PIR PITHD1 PITPNB PKM PKP2 PKP3 PKP4 PLAA PLCB1 PLCB3 PLCD1 PLCG1 PLCG2 PLD3 PLEC PLEK2 PLEKHB2 PLEKHF2 PLIN3 PLLP PLOD1 PLOD2 PLPBP PLPP3 PLS1 PLS3 PLSCR1 PLSCR3 PLXNA1 PLXNB1 PLXNB2 PLXND1 PM20D2 PMM2 PNP PODXL POLR2H POR PPA1 PPAT PPCS PPFIA1 PPFIBP1 PPIA PPIB PPID PPM1A PPME1 PPP1CA PPP1CB PPP1CC PPP1R12A PPP1R16A PPP1R7 PPP2CB PPP2R1A PPP2R2A PPP2R5D PPP3CA PPP4C PPP5C PPP6C PPP6R3 PRDX1 PRDX2 PRDX4 PRDX5 PRDX6 PREP PRKAA1 PRKACA PRKAG1 PRKAR1A PRKAR2A PRKCD PRKCSH PRKRA PRMT1 PRMT5 PROM1 PROM2 PRPF19 PRPS2 PRPSAP2 PRRC1 PRSS8 PSAT1 PSEN1 PSMA1 PSMA2 PSMA3 PSMA4 PSMA5 PSMA6 PSMA7 PSMB1 PSMB2 PSMB3 PSMB4 PSMB5 PSMB6 PSMB7 PSMC1 PSMC2 PSMC3 PSMC4 PSMC5 PSMC6 PSMD1 PSMD11 PSMD12 PSMD13 PSMD14 PSMD2 PSMD3 PSMD4 PSMD5 PSMD6 PSMD7 PSMD8 PSMD9 PSME1 PSME2 PSME3 PSMG1 PSMG2 PSPC1 PSPH PTBP1 PTER PTGES3 PTGFRN PTGR1 PTK7 PTP4A1 PTP4A2 PTPA PTPN11 PTPN23 PTPRA PTPRF PTPRG PTPRJ PTPRK PTTG1IP PURB PVR PXN PYGB PYGL QARS1 QDPR QNG1 QPRT RAB10 RAB11B RAB12 RAB13 RAB14 RAB18 RAB1A RAB1B RAB21 RAB22A RAB23 RAB25 RAB27A RAB2A RAB2B RAB32 RAB34 RAB35 RAB3A RAB3D RAB43 RAB4A RAB4B RAB5A RAB5B RAB5C RAB6A RAB6B RAB6C RAB7A RAB8A RABGGTA RAC1 RAC3 RACGAP1 RACK1 RAD23B RAI14 RALA RALB RALBP1 RAN RANBP1 RANGAP1 RAP1A RAP1B RAP1GDS1 RAP2A RAP2B RAP2C RAPH1 RARS1 RASA3 RBBP4 RBBP7 RBM8A RBMX RBX1 RCC2 RCN1 RDX REEP5 RELA RELL1 RFTN1 RGS19 RHBDF1 RHBDF2 RHEB RHOA RHOC RHOD RHOG RIC8A RMDN1 RNH1 RNPEP RO60 ROCK1 ROCK2 RP2 RPA1 RPL10 RPL10A RPL11 RPL12 RPL13 RPL13A RPL14 RPL15 RPL17 RPL18 RPL18A RPL19 RPL21 RPL22L1 RPL23 RPL23A RPL24 RPL26L1 RPL27 RPL27A RPL28 RPL3 RPL30 RPL32 RPL34 RPL35 RPL35A RPL36 RPL38 RPL4 RPL5 RPL6 RPL7 RPL7A RPL8 RPL9 RPLP0 RPN1 RPN2 RPS11 RPS12 RPS13 RPS14 RPS15 RPS15A RPS16 RPS17 RPS18 RPS19 RPS2 RPS20 RPS21 RPS23 RPS24 RPS25 RPS26 RPS27 RPS27A RPS27L RPS28 RPS3 RPS3A RPS4X RPS5 RPS6 RPS6KA1 RPS7 RPS8 RPS9 RPSA RRAGA RRAGC RRAS RRAS2 RRBP1 RRM1 RRM2 RSPRY1 RSU1 RTCB RTN3 RTN4 RUVBL1 RUVBL2 S100A10 S100A11 S100A13 S100A16 SACM1L SAE1 SAR1A SARNP SARS1 SBDS SBF1 SCAMP1 SCAMP2 SCAMP3 SCAMP4 SCARB1 SCARB2 SCP2 SCRIB SCRN1 SCYL1 SCYL2 SDCBP SDSL SEC16A SEC22B SEC23A SEC23B SEC23IP SEC24A SEC24C SEC24D SEPHS1 SEPTIN10 SEPTIN11 SEPTIN2 SEPTIN3 SEPTIN5 SEPTIN7 SEPTIN8 SEPTIN9 SERBP1 SERINC5 SERPINB1 SERPINB6 SERPINB9 SERPINH1 SET SF3A1 SF3A3 SF3B1 SF3B2 SF3B3 SFN SFPQ SH3BGRL SH3GL1 SH3GLB1 SH3GLB2 SHCBP1 SHMT1 SHMT2 SIGIRR SKP1 SLC12A2 SLC12A4 SLC12A7 SLC16A1 SLC16A3 SLC1A4 SLC1A5 SLC25A5 SLC26A2 SLC26A6 SLC29A1 SLC2A1 SLC30A1 SLC31A1 SLC34A2 SLC38A2 SLC39A10 SLC39A14 SLC39A6 SLC3A2 SLC44A1 SLC44A2 SLC4A2 SLC5A3 SLC6A6 SLC7A1 SLC7A11 SLC7A5 SLC9A1 SLK SMC1A SMC3 SMPDL3B SMS SNAP23 SND1 SNRNP200 SNRNP70 SNRPA SNRPA1 SNRPB SNRPD1 SNRPD2 SNRPD3 SNTB1 SNTB2 SNX1 SNX18 SNX2 SNX3 SNX33 SNX5 SNX6 SNX9 SOD1 SOD2 SORD SORL1 SORT1 SPCS2 SPINT1 SPINT2 SPNS1 SPON1 SPR SPRYD7 SPTAN1 SPTBN1 SPTBN2 SQSTM1 SRC SRGAP1 SRGAP2 SRGAP3 SRP14 SRP54 SRP68 SRP72 SRP9 SRPRA SRSF7 SSB SSR4 SSRP1 ST13 ST14 STAM STAM2 STAMBP STAT1 STAT3 STEAP3 STIP1 STK24 STK26 STMN1 STOM STRAP STRN STUB1 STX12 STX2 STX3 STX4 STX6 STX7 STXBP1 STXBP2 STXBP3 STXBP6 SUB1 SUGT1 SUPT16H SUSD2 SVIP SWAP70 SYNCRIP SYNE2 SYNGR2 SYTL4 TACSTD2 TAGLN2 TALDO1 TAOK1 TAOK3 TARS1 TAX1BP1 TAX1BP3 TBC1D10A TBC1D10B TBC1D15 TBC1D24 TBCA TBCB TBK1 TBL1XR1 TCEA1 TCP1 TES TF TFG TFRC THEM6 THOC3 THOP1 TIGAR TIPRL TJP1 TJP2 TKFC TKT TLN1 TLR2 TM9SF1 TM9SF2 TM9SF4 TMBIM1 TMC6 TMED10 TMED2 TMED4 TMED7 TMED9 TMEM106B TMEM192 TMEM263 TMEM33 TMEM63A TMEM63B TMEM87A TMOD3 TMPO TMPRSS2 TMSB10 TMSB4X TMX1 TNFAIP3 TNFRSF10A TNFRSF10B TNFRSF10D TNPO1 TNS3 TOLLIP TOM1 TOM1L1 TP53I3 TPBG TPD52 TPD52L2 TPI1 TPM1 TPM2 TPM4 TPMT TPP2 TPR TPT1 TRIM25 TRIM28 TRIP10 TRPM4 TSG101 TSN TSNAX TSPAN1 TSPAN14 TSPAN15 TSPAN6 TSPAN9 TTC38 TTC7B TTLL12 TUBA1B TUBA1C TUBA4A TUBB TUBB2B TUBB4B TUBB6 TUBB8 TUBG1 TUFM TWF1 TWF2 TXN TXNDC5 TXNL1 TXNRD1 TYK2 U2AF2 UAP1 UBA1 UBA2 UBA3 UBA6 UBE2I UBE2K UBE2L3 UBE2M UBE2N UBE2O UBE2V1 UBE2V2 UBE2Z UBE3A UBFD1 UBR4 UBTD1 UBXN6 UEVLD UFD1 UGDH UGGT1 UGP2 ULBP2 ULBP3 UMPS UNC45A UPF1 UROD USO1 USP14 USP15 USP5 USP6NL USP7 USP9X UTRN VAMP3 VAMP7 VAMP8 VANGL1 VANGL2 VAPA VAPB VARS1 VASP VAT1 VBP1 VCL VCP VDAC1 VDAC2 VPS13C VPS26A VPS26B VPS28 VPS29 VPS35 VPS36 VPS37D VPS45 VPS4A VPS4B VTA1 VTI1B WARS1 WASF2 WASHC4 WASHC5 WASL WBP2 WDR1 WDR20 WDR48 WIPF2 XPNPEP1 XPO1 XPO7 XPOT XRCC5 XRCC6 YARS1 YBX1 YBX3 YES1 YIPF6 YKT6 YWHAB YWHAE YWHAG YWHAH YWHAQ YWHAZ ZC3HAV1 ZDHHC20 ZDHHC5 ZFYVE19 ZFYVE21
Column: Table2.XLSX-Table_S2-Unnamed_2
Caption: Click here for additional data file

Genes (2312): A2M AARS1 AASDHPPT ABCC1 ABCC4 ABCD1 ABCD3 ABCE1 ABCF1 ABCF2 ABCF3 ABHD10 ABHD12 ABHD14B ABI1 ACAA1 ACAA2 ACACA ACAD9 ACADM ACADSB ACADVL ACAP2 ACAT1 ACAT2 ACBD3 ACIN1 ACLY ACO1 ACO2 ACOT1 ACOT13 ACOT7 ACOT8 ACOT9 ACOX1 ACP1 ACP2 ACSF2 ACSF3 ACSL3 ACSL4 ACTC1 ACTG1 ACTL6A ACTN1 ACTN4 ACTR10 ACTR1A ACTR1B ACTR2 ACTR3 ADAM10 ADAM9 ADAMTS1 ADAMTS19 ADAR ADD1 ADD3 ADH5 ADISSP ADK ADPGK ADPRS ADRM1 ADSL ADSS2 AFAP1L2 AFG3L2 AGFG1 AGK AGPS AGRN AGTRAP AHCY AHCYL1 AHNAK AHSA1 AIFM1 AIMP1 AIMP2 AIP AK1 AK2 AK3 AK4 AKAP12 AKR1A1 AKR1B1 AKR1C1 AKR7A2 AKT1 ALB ALCAM ALDH16A1 ALDH18A1 ALDH1A1 ALDH1B1 ALDH1L2 ALDH2 ALDH3A2 ALDH6A1 ALDH7A1 ALDH9A1 ALDOA ALDOC ALG2 ALYREF AMPD2 ANGPTL4 ANKFY1 ANO6 ANP32A ANP32B ANP32E ANPEP ANTXR1 ANTXR2 ANXA1 ANXA11 ANXA2 ANXA3 ANXA4 ANXA5 ANXA6 ANXA7 AP1B1 AP1M1 AP1S1 AP2A1 AP2A2 AP2B1 AP2M1 AP3B1 AP3D1 AP3M1 AP3S1 APEH APEX1 API5 APMAP APOBEC3C APOL2 APP APRT ARCN1 ARF1 ARF4 ARF6 ARFGAP1 ARFGAP2 ARFGAP3 ARFIP1 ARHGAP1 ARHGDIA ARHGEF2 ARIH1 ARIH2 ARL1 ARL3 ARL6IP5 ARL8B ARPC1B ARPC2 ARPC3 ARPC4 ARPC5 ARPC5L ARRB1 ARSA ARSB ASAH1 ASCC3 ASNS ASPH ASS1 ATAD1 ATAD3A ATAD3B ATG3 ATG7 ATIC ATL3 ATOX1 ATP13A1 ATP1A1 ATP1B1 ATP1B3 ATP2A2 ATP2B1 ATP2B4 ATP5F1A ATP5F1B ATP5F1C ATP5ME ATP5MF ATP5MG ATP5MK ATP5PB ATP5PD ATP5PO ATP6V1A ATP6V1B2 ATP6V1C1 ATP6V1D ATP6V1E1 ATP6V1G1 ATP6V1H ATXN10 ATXN2L B2M BAG2 BAG3 BAG6 BASP1 BAX BCAP31 BCAR1 BCAT1 BCAT2 BCCIP BCL2L13 BCLAF1 BCS1L BDH2 BET1 BIN1 BKGD BLVRA BLVRB BMP1 BOLA2 BOP1 BPNT1 BPNT2 BRIX1 BSG BTF3 BTF3L4 BUB3 BUD31 BYSL BZW1 BZW2 C1QBP CACNA2D1 CACYBP CAD CALD1 CALM3 CALR CALU CAMK2D CAND1 CANX CAP1 CAP2 CAPG CAPN1 CAPN2 CAPNS1 CAPRIN1 CAPZA1 CAPZA2 CARHSP1 CARM1 CARS1 CASK CASP1 CASP3 CAT CAV1 CAVIN1 CAVIN3 CBR1 CBR3 CBX3 CCAR1 CCAR2 CCDC124 CCDC47 CCDC6 CCDC80 CCN1 CCT2 CCT3 CCT4 CCT5 CCT6A CCT7 CCT8 CD109 CD276 CD2BP2 CD44 CD59 CD63 CD81 CD9 CDC37 CDC42 CDC42BPA CDC42BPB CDC5L CDCP1 CDH11 CDH13 CDH2 CDK1 CDK5RAP3 CDV3 CELF1 CEMIP CEP170 CERCAM CFL1 CFL2 CHCHD3 CHD4 CHID1 CHMP2A CHMP5 CHORDC1 CHP1 CHTOP CIAO1 CIRBP CISD1 CISD2 CKAP4 CKAP5 CKB CLIC1 CLIC4 CLINT1 CLIP1 CLIP2 CLMP CLPP CLPTM1 CLPTM1L CLPX CLTC CLU CMAS CMPK1 CNBP CNDP2 CNN1 CNN2 CNN3 CNOT1 CNOT12 CNP CNPY2 CNPY3 CNPY4 CNTNAP1 COASY COL12A1 COL14A1 COL18A1 COL1A1 COL1A2 COL3A1 COL4A2 COL5A1 COL5A2 COL6A1 COL6A2 COL6A3 COLGALT1 COMT COPA COPB1 COPB2 COPE COPG1 COPS2 COPS3 COPS4 COPS5 COPS6 COPS7A COPS8 COPZ1 CORO1B CORO1C CORO7 COTL1 COX20 COX4I1 COX5B COX6C COX7A2 COX7A2L CPD CPNE1 CPNE3 CPOX CPPED1 CPQ CPSF6 CPSF7 CPT1A CPT2 CRELD2 CRIP2 CRK CRKL CRTAP CRYZ CS CSDE1 CSE1L CSK CSNK2A1 CSNK2A2 CSNK2B CSRP1 CSRP2 CSTB CSTF1 CSTF3 CTBP1 CTBP2 CTNNA1 CTNNB1 CTNNBL1 CTNND1 CTPS1 CTSA CTSB CTSC CTSD CTSL CTSZ CTTN CUL1 CUL2 CUL3 CYB5B CYB5R3 CYC1 CYCS CYFIP1 CYGB CYP2S1 CYP51A1 CYRIB CZIB DAB2 DAD1 DAP3 DAPK3 DARS1 DAZAP1 DBN1 DBNL DCN DCPH1 DCPS DCTD DCTN1 DCTN2 DCTN3 DCTN4 DCUN1D1 DCXR DDAH1 DDAH2 DDB1 DDOST DDRGK1 DDT DDX1 DDX17 DDX18 DDX19A DDX21 DDX23 DDX24 DDX27 DDX39A DDX39B DDX3X DDX3Y DDX42 DDX47 DDX5 DDX50 DDX54 DDX6 DECR1 DEK DENR DERA DFFA DHCR7 DHRS4 DHRS7 DHX15 DHX29 DHX36 DHX9 DIS3 DKC1 DLAT DLD DLST DNAJA1 DNAJB11 DNAJC10 DNAJC11 DNAJC13 DNAJC19 DNAJC3 DNAJC7 DNM1L DNM2 DNMBP DNPEP DNPH1 DOCK7 DPM1 DPP3 DPP4 DPP7 DPYSL2 DPYSL3 DRG1 DSG2 DST DSTN DTX3L DTYMK DUSP3 DUT DYNC1H1 DYNC1I2 DYNC1LI1 DYNC1LI2 DYNLL1 DYNLRB1 EBNA1BP2 ECE1 ECH1 ECHS1 ECI1 ECI2 ECPAS EDC4 EDEM3 EDF1 EDIL3 EEA1 EEF1A1 EEF1B2 EEF1D EEF1E1 EEF1G EEF2 EFEMP2 EFHD2 EFL1 EFTUD2 EGFR EHD1 EHD2 EHD3 EHD4 EIF1 EIF1AX EIF2A EIF2AK2 EIF2B1 EIF2B2 EIF2B4 EIF2B5 EIF2S1 EIF2S2 EIF2S3 EIF3A EIF3B EIF3C EIF3D EIF3E EIF3F EIF3G EIF3H EIF3I EIF3J EIF3K EIF3L EIF3M EIF4A1 EIF4A3 EIF4B EIF4E EIF4G1 EIF4G2 EIF4G3 EIF4H EIF5 EIF5A EIF5B EIF6 ELAC2 ELAVL1 ELMO2 ELP1 EMC1 EMC2 EMC7 EMD EMG1 EMILIN1 EML2 EML3 EML4 ENAH ENO1 ENO2 EPB41L2 EPHA2 EPHX1 EPM2AIP1 EPN1 EPRS1 EPS15L1 ERAP1 ERAP2 ERC1 ERGIC1 ERGIC2 ERGIC3 ERLEC1 ERLIN1 ERLIN2 ERMP1 ERO1A ERP29 ERP44 ESD ESYT1 ESYT2 ETF1 ETFA ETFB ETFDH ETHE1 EWSR1 EXOC4 EXOSC2 EXOSC4 EXOSC6 EZR F3 FABP5 FADS2 FAF2 FAH FAHD1 FAHD2A FAM114A1 FAM120A FAM162A FAP FAR1 FARP1 FARSA FARSB FASN FASTKD4 FAU FBL FBLIM1 FBLN1 FBLN2 FBN1 FBXO22 FDFT1 FDPS FDXR FECH FEN1 FERMT2 FH FHL1 FHL2 FILIP1L FIS1 FKBP10 FKBP11 FKBP15 FKBP1A FKBP2 FKBP3 FKBP4 FKBP7 FKBP8 FKBP9 FLII FLNA FLNB FLNC FLOT1 FLOT2 FLYWCH2 FN1 FNDC3B FOXK1 FSCN1 FTSJ3 FUBP1 FUBP3 FUS FXR1 FXR2 FYCO1 G3BP1 G3BP2 G6PD GAA GALE GALK1 GALM GALNS GALNT1 GALNT2 GAMT GANAB GAPDH GAR1 GARS1 GART GATD3 GBA1 GBE1 GBF1 GBP1 GBP2 GCLM GCN1 GDF15 GDI1 GDI2 GET3 GFPT1 GFPT2 GFUS GGH GIGYF2 GJA1 GK GLA GLB1 GLG1 GLIPR2 GLO1 GLOD4 GLRX3 GLS GLT8D1 GLUD1 GLYR1 GMFB GMPPA GMPPB GMPR2 GMPS GNA11 GNA13 GNAI1 GNAI2 GNAI3 GNAS GNB1 GNB2 GNB4 GNL1 GNL3 GNPDA1 GNS GOLGA2 GOLGA3 GOLGB1 GOLIM4 GOLT1B GORASP2 GOT1 GOT2 GPC1 GPD2 GPI GPS1 GPX1 GPX8 GREM1 GRHPR GRPEL1 GRWD1 GSDME GSK3B GSN GSPT1 GSR GSS GSTK1 GSTM3 GSTO1 GSTP1 GTF2E1 GTF2F1 GTF2F2 GTF2I GTPBP1 GTPBP4 GUK1 GYG1 GYS1 H1-0 H1-10 H1-2 H1-3 H1-4 H1-5 H2AC14 H2AC6 H2AX H2AZ2 H2BC26 H3C15 H4C1 H6PD HACD3 HACL2 HADH HADHA HADHB HARS1 HAT1 HBS1L HCFC1 HDAC2 HDGF HDLBP HEBP1 HEBP2 HECTD3 HERC4 HEXA HEXB HGF HGS HIBADH HINT1 HIP1 HK1 HK2 HLA-A HLA-B HM13 HMGA1 HMGA2 HMGB1 HMGB2 HMGCL HMOX2 HNMT HNRNPA0 HNRNPA1 HNRNPA2B1 HNRNPA3 HNRNPAB HNRNPD HNRNPDL HNRNPF HNRNPH1 HNRNPH2 HNRNPH3 HNRNPK HNRNPL HNRNPLL HNRNPM HNRNPR HNRNPU HNRNPUL1 HNRNPUL2 HOOK3 HP HP1BP3 HPRT1 HRAS HSD17B10 HSD17B12 HSD17B4 HSDL2 HSP90AA1 HSP90AB1 HSP90B1 HSPA14 HSPA1B HSPA2 HSPA4 HSPA5 HSPA8 HSPA9 HSPB1 HSPD1 HSPE1 HSPG2 HSPH1 HTRA1 HTRA2 HTRA3 HUWE1 HYOU1 IAH1 IARS1 IARS2 ICAM1 IDE IDH1 IDH2 IDH3A IDH3B IDH3G IDI1 IDUA IFI16 IFI35 IFIT1 IFIT5 IFT27 IGBP1 IGF2BP1 IGF2BP2 IGF2BP3 IGF2R IGFBP3 IGFBP5 IGFBP7 IKBIP IL6ST ILF2 ILF3 ILK IMMT IMPA1 IMPDH1 IMPDH2 INF2 IPO4 IPO5 IPO7 IPO9 IQGAP1 IRF2BPL ISG15 ISOC1 ISOC2 IST1 ISYNA1 ITGA1 ITGA11 ITGA2 ITGA3 ITGA5 ITGA6 ITGA8 ITGAV ITGB1 ITGB3 ITGB5 ITPA IVD JPT2 JUP KANK2 KARS1 KCTD12 KHDRBS1 KHSRP KIF23 KIF5B KIFBP KLC1 KPNA2 KPNA3 KPNA4 KPNA6 KPNB1 KRT1 KRT10 KRT14 KRT18 KRT2 KTN1 L1CAM L3HYPDH LACTB LAMA5 LAMB1 LAMB2 LAMC1 LAMP1 LAMP2 LAMTOR1 LAMTOR2 LANCL1 LAP3 LARP1 LARP4 LARS1 LASP1 LBR LDHA LDHB LDLR LEMD2 LETM1 LGALS1 LGALS3 LGALS3BP LGMN LIMA1 LIMCH1 LIMD1 LIMS1 LIN7C LMAN1 LMAN2 LMF2 LMNA LMNB1 LMNB2 LMO7 LNPEP LNPK LONP1 LOX LOXL2 LPCAT1 LPP LRP1 LRPAP1 LRPPRC LRRC40 LRRC47 LRRC59 LRRFIP1 LSM12 LSM2 LSM6 LSM8 LSS LTA4H LTBP1 LUC7L2 LUM LUZP1 LXN M6PR MACF1 MACROH2A1 MAGED2 MAGOH MAK16 MAN1B1 MAN2A1 MAN2B1 MAN2B2 MANBA MANF MAP1A MAP1B MAP1S MAP2K1 MAP2K2 MAP2K4 MAP4 MAP4K4 MAP7D1 MAPK1 MAPK3 MAPRE1 MAPRE2 MARCKS MARCKSL1 MARS1 MAT2A MAT2B MATR3 MBOAT7 MCAM MCCC2 MCM2 MCM3 MCM4 MCM6 MCM7 MCTS1 MCU MDH1 MDH2 MDK ME1 ME2 MEAK7 MESD MEST METAP1 METAP2 MFF MFGE8 MGAT1 MGST1 MGST3 MIA3 MICAL1 MIF MLEC MME MMGT1 MMP14 MMUT MOB4 MOGS MOV10 MPG MPST MRC2 MRI1 MRPL1 MRPL11 MRPL13 MRPL14 MRPL15 MRPL16 MRPL17 MRPL19 MRPL2 MRPL21 MRPL23 MRPL24 MRPL28 MRPL37 MRPL38 MRPL39 MRPL4 MRPL44 MRPL45 MRPL46 MRPL48 MRPL49 MRPL58 MRPL9 MRPS11 MRPS17 MRPS18B MRPS22 MRPS27 MRPS34 MRPS35 MRPS5 MRPS9 MRTO4 MSH2 MSN MT-CO2 MTA2 MTAP MTCH2 MTDH MTHFD1 MTHFD1L MTOR MTREX MTX1 MVD MVP MX1 MYADM MYBBP1A MYDGF MYG1 MYH10 MYH14 MYH9 MYL12A MYL6 MYL9 MYLK MYO1B MYO1C MYO1E MYO6 MYO9B MYOF NAA10 NAA15 NAA50 NACA NAE1 NAGK NAGLU NAMPT NANS NAP1L1 NAP1L4 NAPA NARS1 NASP NAT10 NAT14 NCEH1 NCKAP1 NCLN NCSTN NDRG1 NDUFA10 NDUFA11 NDUFA12 NDUFA13 NDUFA2 NDUFA6 NDUFA7 NDUFA8 NDUFA9 NDUFAF2 NDUFB10 NDUFB3 NDUFB4 NDUFB6 NDUFB9 NDUFS1 NDUFS2 NDUFS3 NDUFS5 NDUFS6 NDUFS7 NDUFS8 NDUFV1 NDUFV2 NECAP2 NECTIN2 NEDD8 NEK7 NEK9 NEO1 NES NEU1 NEXN NFKB1 NFKB2 NHERF1 NHERF2 NHLRC2 NHP2 NIBAN1 NIBAN2 NID1 NID2 NIF3L1 NIFK NIPSNAP1 NIT2 NLN NMD3 NME2 NMT1 NNMT NNT NOC4L NOL11 NOL6 NOL9 NOMO2 NONO NOP16 NOP2 NOP56 NOP58 NPC1 NPC2 NPEPPS NPLOC4 NPM1 NPM3 NPTN NQO1 NRAS NRDC NRP1 NRP2 NSDHL NSF NSFL1C NSUN2 NT5C2 NT5DC2 NT5E NTMT1 NTPCR NUBP2 NUCB1 NUCB2 NUCLEOLIN NUDC NUDCD1 NUDT2 NUDT21 NUDT5 NUFIP2 NUMA1 NUMB NUP107 NUP133 NUP155 NUP160 NUP205 NUP214 NUP35 NUP37 NUP43 NUP54 NUP88 NUP93 NUP98 NUTF2 NXF1 NXN OAT OCIAD1 OGDH OGFR OGT OLA1 OPA1 OPTN OS9 OSBP OSBPL3 OSBPL8 OSTC OSTF1 OTUB1 OVCA2 OXCT1 OXSR1 P3H1 P3H3 P3H4 P4HA1 P4HA2 P4HB PA2G4 PABPC1 PABPC4 PABPN1 PACSIN2 PAFAH1B1 PAFAH1B2 PAFAH1B3 PAICS PAIP1 PAK2 PALLD PALM2AKAP2 PAPPA PAPSS1 PAPSS2 PARK7 PARP1 PARP14 PARP4 PARVA PBDC1 PBXIP1 PCBP1 PCCA PCK2 PCMT1 PCNA PCOLCE PCYOX1 PCYT1A PDAP1 PDCD10 PDCD11 PDCD4 PDCD5 PDCD6 PDCD6IP PDE12 PDE5A PDGFRA PDGFRB PDHA1 PDHB PDIA3 PDIA4 PDIA5 PDIA6 PDLIM1 PDLIM3 PDLIM4 PDLIM5 PDLIM7 PDP1 PDPR PDS5A PDS5B PDXDC1 PDXK PEBP1 PELO PELP1 PEPD PES1 PFAS PFDN2 PFDN6 PFKL PFKM PFKP PFN1 PGAM1 PGD PGK1 PGLS PGM1 PGM2 PGM3 PGP PGRMC1 PGRMC2 PHB1 PHB2 PHF5A PHGDH PHLDB1 PHPT1 PICALM PIGK PIGS PIN1 PITPNA PITPNB PITRM1 PKM PKN2 PLAT PLAU PLBD2 PLD1 PLD3 PLEC PLEKHA5 PLEKHO2 PLIN2 PLIN3 PLOD1 PLOD3 PLRG1 PLS3 PLSCR3 PLXNB2 PML PMPCA PMPCB PMVK PNN PNP PNPLA6 PNPT1 PODN POFUT1 POFUT2 POGLUT1 POGLUT3 POLDIP2 POLDIP3 POLR1C POLR2A POLR2B POLR2C POLR2E POLR2H PON2 POR PPA1 PPA2 PPAT PPFIBP1 PPIA PPIB PPIC PPM1B PPM1F PPM1G PPME1 PPP1CA PPP1CB PPP1CC PPP1R12A PPP1R14B PPP1R18 PPP1R7 PPP1R9B PPP2CA PPP2R1A PPP2R2A PPP2R5E PPP3CA PPP5C PPP6C PPT1 PRCP PRDX1 PRDX2 PRDX3 PRDX4 PRDX5 PRDX6 PREB PREP PRKAA1 PRKACA PRKACB PRKAG1 PRKAR1A PRKAR2A PRKAR2B PRKCA PRKCI PRKCSH PRKDC PRKRA PRMT1 PRMT5 PRP4K PRPF19 PRPF31 PRPF4 PRPF40A PRPF6 PRPF8 PRPS1 PRPS2 PRPSAP1 PRPSAP2 PRRC1 PRRC2A PRRC2C PRSS23 PRXL2A PSAT1 PSIP1 PSMA1 PSMA2 PSMA3 PSMA4 PSMA5 PSMA6 PSMA7 PSMB1 PSMB2 PSMB3 PSMB4 PSMB5 PSMB6 PSMB7 PSMB8 PSMB9 PSMC1 PSMC2 PSMC3 PSMC4 PSMC5 PSMC6 PSMD1 PSMD10 PSMD11 PSMD12 PSMD13 PSMD14 PSMD2 PSMD3 PSMD4 PSMD5 PSMD6 PSMD7 PSMD8 PSMD9 PSME1 PSME2 PSME3 PSMF1 PSPC1 PTBP1 PTCD3 PTGES2 PTGES3 PTGR1 PTK2 PTK7 PTPA PTPN1 PTPN11 PTPN23 PTRH2 PUF60 PURA PURB PVR PXDN PXN PYCARD PYCR1 PYCR2 PYGB PYGL PYM1 QARS1 QDPR QKI QPRT QSOX1 RAB10 RAB11B RAB13 RAB14 RAB18 RAB1A RAB1B RAB21 RAB27B RAB2A RAB31 RAB32 RAB34 RAB35 RAB3GAP1 RAB4A RAB5A RAB5B RAB5C RAB6A RAB7A RAB8A RABGGTA RAC1 RACK1 RAD23B RAE1 RAI14 RALA RALB RALY RAN RANBP1 RANBP2 RANBP3 RANGAP1 RAP1B RARS1 RASA1 RAVER1 RBBP4 RBBP7 RBFOX2 RBM12 RBM14 RBM25 RBM3 RBM39 RBM4 RBM8A RBMS1 RBMX RBX1 RCC1 RCC2 RCN1 RCN2 RCN3 RDH11 RDH14 RDX RECQL RELA REXO2 RFTN1 RHEB RHOA RHOC RHOG RHOT2 RIC8A RMDN1 RMDN3 RNF213 RNH1 RNMT RNPEP RNPS1 RO60 ROCK2 RPA1 RPF2 RPL10 RPL10A RPL11 RPL12 RPL13 RPL13A RPL14 RPL15 RPL17 RPL18 RPL18A RPL19 RPL21 RPL22 RPL22L1 RPL23 RPL23A RPL24 RPL26L1 RPL27 RPL27A RPL28 RPL29 RPL3 RPL30 RPL31 RPL32 RPL35 RPL35A RPL36 RPL37A RPL38 RPL4 RPL5 RPL6 RPL7 RPL7A RPL7L1 RPL8 RPL9 RPLP0 RPLP1 RPLP2 RPN1 RPN2 RPRD1B RPS10 RPS11 RPS12 RPS13 RPS14 RPS15 RPS15A RPS16 RPS17 RPS18 RPS19 RPS2 RPS20 RPS21 RPS23 RPS24 RPS25 RPS26 RPS27 RPS27A RPS27L RPS28 RPS3 RPS3A RPS4X RPS4Y1 RPS5 RPS6 RPS6KA3 RPS7 RPS8 RPS9 RPSA RRAGA RRAS RRBP1 RRM1 RRM2B RRP1 RRP12 RRS1 RSL1D1 RSU1 RTCA RTCB RTEL1 RTN3 RTN4 RTRAF RUSF1 RUVBL1 RUVBL2 S100A10 S100A11 S100A13 S100A6 SACM1L SAE1 SAFB SAMHD1 SAMM50 SAP18 SAR1A SARNP SARS1 SARS2 SART1 SART3 SBDS SCAMP2 SCAMP3 SCARB2 SCCPDH SCD SCFD1 SCO1 SCP2 SCRIB SCRN1 SCRN2 SCYL1 SDCBP SDF2 SDF2L1 SDF4 SDHA SDHB SDSL SEC11A SEC13 SEC16A SEC22B SEC23A SEC23IP SEC24A SEC24C SEC24D SEC31A SEC61A1 SEC61G SEC63 SEH1L SEL1L SELENBP1 SEPHS1 SEPTIN10 SEPTIN11 SEPTIN2 SEPTIN6 SEPTIN7 SEPTIN8 SEPTIN9 SERBP1 SERPINA1 SERPINB1 SERPINB6 SERPINB8 SERPINB9 SERPINE1 SERPINE2 SERPINH1 SET SF1 SF3A1 SF3A3 SF3B1 SF3B2 SF3B3 SF3B4 SF3B6 SFPQ SFXN1 SFXN3 SGPL1 SGSH SH3BGRL SH3BGRL3 SH3BP4 SH3GL1 SH3GLB1 SH3KBP1 SHMT2 SIAE SKIC2 SKIC3 SKIC8 SLC16A1 SLC1A5 SLC25A1 SLC25A10 SLC25A11 SLC25A12 SLC25A13 SLC25A22 SLC25A24 SLC25A3 SLC25A5 SLC25A6 SLC2A1 SLC30A7 SLC38A10 SLC38A2 SLC39A14 SLC3A2 SLC4A4 SLC75A1 SLFN5 SLIRP SLTM SMAD3 SMARCA4 SMARCA5 SMARCB1 SMARCC2 SMARCE1 SMC3 SMC4 SMCHD1 SMPD1 SMPDL3A SMS SMU1 SNAP23 SNAP29 SND1 SNRNP200 SNRNP40 SNRNP70 SNRPA SNRPA1 SNRPC SNRPD1 SNRPD2 SNRPD3 SNRPE SNRPF SNRPG SNRPN SNTB2 SNU13 SNW1 SNX1 SNX12 SNX17 SNX18 SNX2 SNX3 SNX6 SOD1 SOD2 SON SORBS3 SORD SP100 SPAG9 SPARC SPART SPATS2L SPCS1 SPCS2 SPCS3 SPON2 SPR SPTAN1 SPTBN1 SPTLC1 SQLE SQOR SQSTM1 SREK1 SRM SRP14 SRP54 SRP68 SRP72 SRP9 SRPRA SRPRB SRPX2 SRR SRRM2 SRRT SRSF1 SRSF10 SRSF11 SRSF2 SRSF3 SRSF5 SRSF6 SRSF7 SRSF9 SSB SSBP1 SSR1 SSR4 SSRP1 ST13 STAM2 STAT1 STAT2 STAT3 STAT6 STAU1 STIM1 STING1 STIP1 STK24 STMN1 STOM STOML2 STON1 STRAP STRN3 STT3A STT3B STUB1 STX12 STX4 STX7 SUB1 SUCLA2 SUCLG1 SUCLG2 SUGT1 SUMF2 SUN1 SUN2 SUPT16H SUPT5H SUPT6H SURF4 SYMPK SYNCRIP SYNJ2BP SYNPO TACO1 TAF15 TAGLN TAGLN2 TALDO1 TAP1 TAP2 TAPBP TARDBP TARS1 TAX1BP3 TBCA TBCB TBCD TBCE TBL1XR1 TBL2 TBL3 TCEA1 TCERG1 TCIRG1 TCOF1 TCP1 TES TEX10 TFAM TFG TFPI2 TFRC TGFB1I1 TGFBI TGM2 THBS1 THOP1 THRAP3 THY1 TIAL1 TIGAR TIMM44 TIMM50 TIMP1 TIMP3 TJP1 TKFC TKT TLN1 TM9SF2 TM9SF3 TM9SF4 TMCO1 TMED1 TMED10 TMED2 TMED4 TMED7 TMED9 TMEM11 TMEM165 TMEM214 TMEM263 TMEM33 TMEM43 TMEM65 TMOD3 TMPO TMSB10 TMSB4X TMT1A TMTC3 TMX1 TMX2 TMX3 TNC TNFRSF10B TNPO1 TNS3 TOLLIP TOM1 TOMM34 TOMM40 TOMM70 TOP1 TOP2B TOR1A TOR1AIP2 TP53BP1 TPBG TPD52L2 TPI1 TPM1 TPM3 TPM4 TPP1 TPP2 TPR TPST1 TPT1 TRA2A TRA2B TRAFD1 TRAM1 TRAP1 TRAPPC4 TRIM21 TRIM25 TRIM28 TRIOBP TRIP10 TRIP6 TRMT10C TRMT112 TRNT1 TRPA1 TSFM TSG101 TSLIG3A TSLIG3B TSN TSNAX TSR1 TST TTLL12 TUBA1B TUBA1C TUBA4A TUBB TUBB2A TUBB3 TUBB4B TUBB6 TUBB8 TUBG2 TUFM TWF1 TWF2 TWSG1 TXLNA TXN TXNDC12 TXNDC17 TXNDC5 TXNIP TXNL1 TXNRD1 U2AF1 U2AF2 U2SURP UACA UAP1 UBA1 UBA2 UBA3 UBA5 UBA6 UBA7 UBAP2L UBE2D3 UBE2I UBE2K UBE2L3 UBE2L6 UBE2M UBE2N UBE2O UBE2V1 UBR4 UBXN1 UBXN4 UCHL1 UCHL5 UFD1 UFL1 UFM1 UGDH UGGT1 UGP2 UMPS UNC45A UPF1 UQCRB UQCRC1 UQCRC2 UQCRFS1 UQCRQ UROD USO1 USP10 USP14 USP5 USP7 USP9X UTP18 UTRN VAMP3 VAPA VAPB VARS1 VASN VASP VAT1 VAT1L VBP1 VCAM1 VCL VCP VDAC1 VDAC2 VDAC3 VIM VPS16 VPS26A VPS26B VPS29 VPS35 VPS4B VTA1 VTN VWA5A WARS1 WASF2 WASHC2C WASHC5 WDR1 WDR11 WDR12 WDR18 WDR26 WDR36 WDR5 WDR77 WFS1 WLS WNT5A WTAP XPNPEP1 XPO1 XRCC5 XRCC6 XRN2 YARS1 YARS2 YBX1 YBX3 YIF1B YIPF5 YKT6 YLPM1 YTHDF2 YWHAB YWHAE YWHAG YWHAH YWHAQ YWHAZ ZC3HAV1 ZMPSTE24 ZNF326 ZNF622 ZYX
Column: Table2.XLSX-Table_S4-Unnamed_2
Caption: Click here for additional data file

Paper: PMC9813391 (part 1 of 4)
